Paper: PMC13293969
Source: Rummagene, which extracts columns of genes from supplementary tables. Genes are given as human symbols even where the study used another organism, and not in the table's order.

Column: mmc5.xlsx-Known_function-PROTEIN; mmc5.xlsx-Known_function-PROTEIN
Genes (166): ACLY ADD1 AIFM1 AIMP1 AKAP13 ARHGAP25 ARHGAP35 ARHGEF2 ARMC10 ATM AURKB BABAM1 BAD BCAR1 BRAF CAMK2D CAMK2G CAMK4 CBL CD247 CD3E CDC20 CDCA5 CENPE CEP131 CRYAB CTDP1 CTDSPL2 CYLD DBNL DENND3 DGCR8 DHX9 DNMT1 DOCK8 DPYSL2 DSN1 DTNBP1 DUSP12 EDC3 EHMT2 EIF2AK3 EIF3A EIF4B FANCD2 FGD1 FLNA FYB1 GAB2 GAPDH GEM GRAP2 GTF2I HCST HDAC7 HJURP HMGA1 HMGN1 IMMT IQGAP1 IWS1 KIF13B KIF4A KNL1 LASP1 LDLRAP1 LEMD3 MAF1 MAP2K2 MAP3K2 MAP3K3 MAP4 MECP2 METTL1 METTL3 MFF MOB1B MRE11 MSH6 MVB12A MYBBP1A MYL9 MYO9B NADK NCBP1 NCOA3 NCOR1 NDRG1 NEDD1 NELFE NHERF1 NIBAN1 NUP50 OGT OPTN PAK1 PAK2 PARN PDCD4 PDHA1 PEA15 PELP1 PFKFB3 PHF2 PKN1 PLCB3 POLD3 PPM1G PPME1 PPP1R12A PPP2R5D PREX1 PRKD2 PRKDC PSMD11 RAD9A RAN RANBP1 RANBP2 RBM7 REEP4 REPS1 RGS3 RIF1 RIPK1 RPS6KA3 RPS6KA4 RPS6KA5 SAMHD1 SETMAR SF3B1 SGTA SH3BP2 SLAMF1 SLAMF6 SLC12A6 SLC9A1 SMC3 SOS1 SPAG9 SSH1 STAT1 STAT3 STAT5A STIM1 STK24 STK26 STMN1 SUGT1 TAGLN2 TBC1D1 TBK1 TENT2 TNFAIP3 TOP2A TPX2 TRIM28 TSC2 UBE3A UBTF USP8 WIPF1 WWTR1 YY1 ZC3HC1 ZNRF2
